Gene lists read by software from the paper's tables and supplementary files (Rummagene). Names were converted to human gene symbols, whatever the organism studied; row order is not kept.

Genes (23): ADRM1, PC, VCP, PSMD6, PSAP, LPIN1, AKR1D1, ZNF143, KEAP1, PSMD4, PSMA4, ALDH3A1, NCOR2, POR, NPLOC4, PSMA3, POMP, GCLC, ELOVL1, TBXAS1, ANO4, CELF2, RAB10
Column: v1.xml-Table_1-Human_Ortholog

Paper: PMC4837897
